Paper: PMC11978334
Source: Rummagene, which extracts columns of genes from supplementary tables. Genes are given as human symbols even where the study used another organism, and not in the table's order.

Column: mmc1.pdf-0-BUB1; mmc2.pdf-14-BUB1
Genes (22): MAD2L2, CDK6, E2F4, ANAPC4, TFDP1, PCNA, CDC23, CDC20, PRKDC, SMC3, YWHAH, CDKN1A, MCM6, YWHAB, CDKN2A, CUL1, CCND3, E2F3, MAD2L1, BUB3, CDC27, SKP2

Column: mmc1.pdf-0-Unnamed_1; mmc2.pdf-14-Unnamed_1
Genes (8): TXNIP, ISG20, NMI, TNFSF10, IFITM1, RTP4, RGS1, IRF7

Column: mmc1.pdf-2-SEM1; mmc2.pdf-16-SEM1
Genes (7): PSMC4, PSMC2, PSMC6, PSMC1, RELB, PSMC5, PSMC3

Column: mmc1.pdf-3-FBXW11; mmc2.pdf-17-FBXW11
Genes (6): RPS27A, PSME2, TNFRSF17, PSME3, PSME1, PSME4
